Gene lists read by software from the paper's tables and supplementary files (Rummagene). Names were converted to human gene symbols, whatever the organism studied; row order is not kept.

Genes (35): LGALS2 FNIP2 GADD45A ITK EML6 DCAF12 ORAI2 FOXO1 ACTN1 RGS10 CXCR4 E2F5 SEMA4B CAMK1D IL7R LEF1 FLT3LG FCRL2 RAB27A CD8B JAM3 PRDM15 RASSF6 KIAA0040 AFF3 FOXP1 TCF4 SEMA4C ALDH2 TAGAP CD7 HCST SHISA8 VPREB1 VCL
Column: BLOODA_ADV-2025-016827-mmc1.pdf-0-Gene

Genes (9): CD27 CD28 TNFRSF25 C4A TNFRSF1B TBC1D4 BLVRA C1QB C1QA
Column: BLOODA_ADV-2025-016827-mmc1.pdf-1-SEPW1

Paper: PMC12755980
